Gene lists read by software from the paper's tables and supplementary files (Rummagene). Names were converted to human gene symbols, whatever the organism studied; row order is not kept.

Genes (11): RPS18 RPS19 RPS17 RPS21 RPS13 RPS23 RPS20 RPS15 RPS25 RPS16 RPS24
Column: nwae396_supplemental_file.pdf-10-Unnamed_3

Paper: PMC11740510
